Paper: PMC11135323
Gene lists read by software from the paper's tables and supplementary files (Rummagene). Names were converted to human gene symbols, whatever the organism studied; row order is not kept.

Column: ic3c02774_si_001.pdf-5-Atom_2
Genes (5): C6 C7 C5 C2 C4A
